Paper: PMC9252076
Gene lists read by software from the paper's tables and supplementary files (Rummagene). Names were converted to human gene symbols, whatever the organism studied; row order is not kept.

Column: 13007_2022_921_MOESM5_ESM.xlsx-Blad1-rname
Caption: Genome sequencing of the Jersey kale yielded 1,092,319,676 forward and reverse reads (1**5**)  Additional file 5: Table S5 Results of Jersey Kale genome sequencing
Genes (7): C2, C3, C4A, C5, C6, C7, C9
